Source: Rummagene, which extracts columns of genes from supplementary tables. Genes are given as human symbols even where the study used another organism, and not in the table's order.

Genes (29): ABCA4, ADGRV1, BEST1, CDH23, CDHR1, CEP290, CLRN1, CNGA3, CNGB3, CRB1, CRX, EYS, GUCY2D, MERTK, MYO7A, OAT, PDE6A, PDE6B, PDE6C, PRCD, PROM1, PRPF8, RHO, RP2, RPE65, RPGR, RPGRIP1, TIMP3, USH2A
Column: srep42078.nxml--Gene
Caption: study, a total of 63 different causative mutations were identified in 29 distinct genes (**Table 2**)  Overview of the variants obtained in the genetically solved cases of our cohortNucleotide changeGUCY2DTIMP3CRXPRPF8RHOCNGA3PDE6CPROM1OATCEP290RPGRIP1CRB1CNGB3PDE6AEYSUSH2ACDHR1MERTKPDE6BABCA4PRCDRPE65BEST1MYO7ACDH23CLRN1GPR98RPGRRP2

Paper: PMC5299602
